Paper: PMC5628472
Gene lists read by software from the paper's tables and supplementary files (Rummagene). Names were converted to human gene symbols, whatever the organism studied; row order is not kept.

Column: 12263_2017_579_MOESM10_ESM.xlsx-table_S5-SYMBOL; 12263_2017_579_MOESM10_ESM.xlsx-table_S5-Gene; 12263_2017_Article_579.nxml--Genes; 12263_2017_579_MOESM9_ESM.docx-0-PC_1; 12263_2017_579_MOESM9_ESM.docx-0-GENE
Caption: functional consequences within or flanking each gene. None were found in exons (Additional file **10**)  SNP functional annotation (XLSX 13 kb)
Genes (14): SLC11A2, SLC24A3, KCNB2, TRPM4, RYR2, KCNH7, KCNH5, SLC25A26, SLCO1A2, LRP2, CACNA1A, CACNB4, HPX, KCNK13

Column: 12263_2017_579_MOESM1_ESM.xlsx-Supplementary_Table_1-Official_Symbol
Caption: coding for cofactor transporters (hereafter referred to as CT and listed in Additional file **1**)  List of all proteins identified as transporters of cofactors. (XLSX 174 kb)
Genes (310): ATP2A2, KCNK9, CACNA1C, SLC39A8, SLC9A7, SLC30A8, CACNG4, CACNA1E, TRPV6, KCNH7, FOLR1, TRPM7, HP, KCNMA1, SLC30A5, CLCN6, FTL, KCNJ15, SLC25A41, CUTC, CNNM4, TCN2, TCN1, CLCN5, SLC23A2, CNNM2, ABCB7, SLC4A2, SLC26A7, KCNA6, MCOLN1, KCNV2, KCNK1, SLC12A3, KCNN4, ABCC4, ATP2B1, KCNN3, SLC25A11, SLCO1B3, ABCC1, SLC12A7, SLC39A3, KCNG3, KCNN1, SLC52A1, TRPM3, ATP2C1, KCNK12, ITPR2, KCNB2, SLC5A6, CACNB3, KCNC3, HMOX1, TFRC, SELENOP, CACNA1S, SLC26A3, KCNK2, SLC25A24, SLC17A1, CACNA1I, SLC24A3, KCNC2, KCNJ4, TUSC3, KCNS3, CLCN4, CACNG6, SLC39A2, KCNA5, SLC52A3, TRPM8, SLC26A11, KCNJ5, SLC24A5, SLC26A9, ITPR1, SLC37A1, SLC25A37, KCNJ14, CYBRD1, TRPC1, SLC12A1, SLC30A10, SLC11A2, KCNC1, MAGT1, SLC24A1, KCNK7, CACNA1A, KCNT2, KCNS1, SLC39A6, CLCN1, SLC26A6, SLC31A2, CFTR, KCNJ10, KCNA1, KCNS2, ITPR3, SLC39A11, STEAP3, KCNJ11, ABCC3, ABCB10, KCNK10, CACNB2, SLC25A26, ABCC2, TRPV2, SLC39A14, KCNH1, SLC26A2, KCNV1, KCNQ5, KCNG2, RYR2, SLC40A1, RBP4, TRPC6, SLC9A9, SLC12A4, SLC30A7, SLC20A2, SLC4A1, KCNQ2, TRPC3, SLC23A1, CACNA1B, SLC26A4, SLC30A2, CACNG1, NIPAL1, KCNJ9, SLC24A4, SLC4A8, SLC26A5, SLC20A1, TRPM2, FLVCR2, TRPV4, SLCO1B1, CACNG2, KCNK15, FTH1, SCARB1, SLC24A2, CLCN7, KCNK4, TF, GC, SCARA5, FOLR3, SLC11A1, SLC41A1, KCNH3, CACNG3, SLC25A23, NIPA2, CACNA1F, SLC25A10, CACNA1G, ANO1, NIPA1, CACNG5, KCNJ2, ABCB6, SLC9A8, SLC39A7, KCNK18, TRPC5, SLC9A6, FLVCR1, KCND1, CACNB1, SLC39A9, KCNJ3, KCNQ3, SLC25A28, SLC12A5, SLC34A1, CACNB4, CLDN16, KCNJ12, SLC39A1, CACNA2D3, ATP2B4, SLC4A3, CACNA2D1, KCNJ6, ATP2B3, KCNH8, NIPAL4, SLC30A6, KCNJ13, MMGT1, ABCC5, LMBRD1, KCNA3, SLC39A4, SLC34A3, TRPM1, SLCO1A2, SLC19A2, SLC12A8, KCND2, SLC61A1, TRPM4, RYR3, CLCNKA, KCNK13, KCNB1, SLC52A2, FOLR2, TRPC7, CUBN, ATP2A1, KCNA4, ATP2B2, SLC22A8, SLC4A10, TRPM6, SLC41A2, SLC12A6, SLC16A1, SLC17A2, TRPM5, KCNQ4, SLC19A3, SLC17A3, SLC31A1, CACNA1H, SLC8A3, CACNA2D4, LRP2, KCNK3, KCNC4, ATP2A3, KCNH2, SLC37A2, SLC46A1, SLC39A13, SLC30A4, KCNG4, KCNH5, CACNG8, KCNJ8, SLC34A2, TFR2, RBP1, KCNK5, GABRA5, SLC30A9, KCNK17, KCNQ1, SLC22A6, KCNK6, KCNA10, KCNA7, KCNJ1, CLCN2, KCNK16, KCNH4, SLC12A2, CLCN3, HPX, KCNH6, SLC30A3, AMN, FXYD3, TRPV1, KCNG1, SLC39A5, KCNF1, SLC39A12, KCNU1, ABCD4, SLC30A1, CACNG7, CLCNKB, TRPC4, KCNJ16, HEPH, CLDN19, SLC19A1, KCND3, CACNA1D, SLC8A1, RYR1, KCNN2, SLC26A8, TRPV5, SLC39A10, MRS2, SLC48A1, SLC12A9, ABCG2, KCNT1, SLC8A2, RBP2, KCNA2, STRA6, SLC5A8, SLC13A3, CP, NPC1L1, CACNA2D2

Column: 12263_2017_579_MOESM6_ESM.xlsx-Table_S2-PC
Caption: further details. This method was first tested on the entire genome-wide dataset (Additional file **6**)  Analysis of positive selection using the GWAS dataset and literature comparison. (XLSX 298 kb)
Genes (3): PCSK7, PCSK5, PCSK9

Column: 12263_2017_579_MOESM7_ESM.xlsx-Table_S3-positively_selected_genes_reported_in_dbPSHP
Caption: genes previously described as being positively selected in the dbPSHP database [20] (Additional file **7**)  SNP functional annotation. (XLSX 194 kb)
Genes (29): CDH2, SOD1, MYO3B, CNTN5, ZNF280D, PREP, NKAIN2, RUNX3, CEP63, TPST1, RALGAPB, ADAM12, STX18, MAPK14, RCL1, TLR1, TJP1, TEX36, SDSL, FAHD2B, POLE, ADAMTS9, RIOX2, EFNA5, PAG1, PRRX1, GALK2, MIPEP, KCNAB1
